Paper: PMC12376698
Source: Rummagene, which extracts columns of genes from supplementary tables. Genes are given as human symbols even where the study used another organism, and not in the table's order.

Column: ADVS-12-e00597-s001.docx-3-Identified_proteins
Genes (78): ABCF3, AHNAK2, AJUBA, ARPC4, BRD7, BZW2, CAT, CCDC171, CCDC183, CDK1, CNNM4, CNTNAP3, CORO1C, CSE1L, CTSD, DCUN1D5, DDX20, DHCR24, DNM1, EPG5, GCDH, GEMIN2, GEMIN4, HIVEP2, HOPX, KLHL5, KMT2D, LRCH3, MED12L, MTOR, NEMP1, NRIP1, OSBPL3, PACSIN3, PALMD, PCBP2, PDCL, PIAS3, PLA2G3, PRDX1, PRRC2B, QSOX2, RALGAPA2, RBL2, RBMS2, RPL27, RPN2, RPS13, RPS20, RWDD2A, RYR2, RYR3, SCARA5, SLC17A7, SP100, SPEN, SPTAN1, SSMEM1, TBC1D2B, TCERG1, TFRC, TMA16, TMED9, TMEM131L, TSC1, TSC2, TTC21B, U2AF1, UBE2T, UBTF, UMPS, UQCRC2, WDFY4, XIRP1, XPO1, XPO5, ZNF737, ZSWIM9
